Paper: PMC10291074
Source: Rummagene, which extracts columns of genes from supplementary tables. Genes are given as human symbols even where the study used another organism, and not in the table's order.

Column: fimmu-14-1188253.pdf-5-Target
Genes (9): TNF, IL6, IL10, COL1A2, S100A7, NOS2, CSF2, CCL2, LCN2
